Gene lists read by software from the paper's tables and supplementary files (Rummagene). Names were converted to human gene symbols, whatever the organism studied; row order is not kept.

Genes (28): AP1B1, AP1G1, ARHGEF1, CEP170, EIF2S2, EIF5B, ETFB, FHIP2A, GNB2, GORASP2, GSK3B, IPO5, MTREX, NUP205, OCIAD1, PDAP1, RANBP1, RPS23, RTN4, SKIC8, TTC1, TUBA1B, UBA5, UBQLN1, UBR4, VAPA, WDR82, YWHAG
Column: 12079_2021_Article_646.nxml--Gene
Caption: RNA-binding proteins previously implicated in RNA trafficking to EVs were found (Mittelbrunn et al. 20**1**)  Known RanGTP-dependent exportin-1 binding proteins that associate specifically with CD47 in T cellsEIF2S2EIF5BAP1B1AP1G1GNB2UBA5FAM160B1GORASP2RPS23RTN4SEPT2CEP170CSNK2A1/3PDAP1SKIV2L2ARHGEF1ETFBGSK3BOCIAD1TUBA1BUBR4WDR61WDR82YWHAGTTC1VAPANUP205RANBP1IPO5UBQLN1

Paper: PMC9411329
